Paper: PMC8140991
Gene lists read by software from the paper's tables and supplementary files (Rummagene). Names were converted to human gene symbols, whatever the organism studied; row order is not kept.

Column: nihms-1635477.nxml--Immune_Stroma_and_Tumor_Markers
Caption: show a density plot of standard deviation across all 44 stromal and immune markers (**Table 1**)  Complete list of 44 markers used in NanoString GeoMx® Digital Spatial Profiling (DSP)OX40LPanCkPD-1PD-L1PD-L2SMASTINGTim-3VISTA
Genes (6): CD276, B2M, IL7R, CD163, ARG1, CD14

Column: nihms-1635477.nxml--Housekeeping
Genes (5): CD44, CD27, CD40, CD4, CD34

Column: nihms-1635477.nxml--Negative_Control
Genes (7): PTPRC, NCAM1, CD68, CD8A, CTLA4, CD80, CEACAM8

Column: nihms-1635477.nxml--Unnamed_3
Genes (7): GZMB, FOXP3, TNFRSF18, FAP, LAG3, ICOS, IDO1

Column: nihms-1635477.nxml--Unnamed_4
Genes (6): STING1, PDCD1LG2, VSIR, CD274, SMN1, HAVCR2
